Paper: PMC9037555
Gene lists read by software from the paper's tables and supplementary files (Rummagene). Names were converted to human gene symbols, whatever the organism studied; row order is not kept.

Column: KAUP_A_1943177_SM6276.xlsx-Cell_biology-Table_S1_Complete_list_of_genes_implicated_in_neurodevelopmental_neuromuscular_and_neurodegenerative_disorders_associated_with_defective_autophagy
Caption: Supplemental Material  Click here for additional data file
Genes (38): ALS2 AP3B1 ATG5 ATL1 ATL3 C9orf72 CHMP2B DCTN1 DNM2 EPG5 FIG4 GRN LAMP2 LAMTOR2 LYST MLPH MTM1 MYO5A OPTN PINK1 PRKN RAB27A RAB3GAP1 RAB7A SETX SIL1 SNAP29 SNX14 SPG11 SQSTM1 SYNJ1 TBCK TECPR2 VAC14 VCP VPS13B WDFY3 WDR45

Column: KAUP_A_1943177_SM6276.xlsx-Cell_biology-Unnamed_4
Caption: Supplemental Material  Click here for additional data file
Genes (33): ALS2 AP1S1 AP4B1 AP4E1 AP4M1 AP4S1 AP5Z1 ARSD ATG5 ATL1 ATL3 C9orf72 CHMP2B DNM2 FIG4 LYST MTM1 OPTN PINK1 PRKN RAB7A SETX SIL1 SNAP29 SNX14 SPG11 SQSTM1 SYNJ1 TBCK UBQLN2 VCP WDFY3 ZFYVE26

Column: KAUP_18_1943177.nxml--Gene
Caption: these disorders both primary and secondary defects of autophagy have now been critically implicated (**Table 3**)  Neuromuscular disorders with defects in autophagy – selectionLAMP2VMA21GAAMTM1DNM2
Genes (5): DNM2 GAA LAMP2 MTM1 VMA21

Column: KAUP_18_1943177.nxml--Condition
Caption: these disorders both primary and secondary defects of autophagy have now been critically implicated (**Table 3**)  Neuromuscular disorders with defects in autophagy – selectionLAMP2VMA21GAAMTM1DNM2
Genes (12): ALS2 C9orf72 CHMP2B FIG4 OPTN PINK1 PRKN SETX SPG11 SQSTM1 SYNJ1 VCP
